Source: Rummagene, which extracts columns of genes from supplementary tables. Genes are given as human symbols even where the study used another organism, and not in the table's order.

Genes (427): GRB7, DYNLL1, ELK4, GIT2, ANXA1, PLD2, PTPN18, PTEN, YWHAZ, SOCS3, ATP1A1, ACP1, CSK, ADAM9, EPN2, CBL, FRK, CTNNAL1, STAM2, FLNB, EPHB4, CEBPB, TNIP1, TYK2, AHCYL1, RPS6KA1, SH3GL2, PKP4, PXN, RHOA, SIAH1, CDKN3, HIPK3, HNRNPA1, SCRIB, GSK3B, MYL12B, DNM1, PLSCR1, SLC38A2, STAT5B, NFKB1, GSN, RALA, PTK2, SHB, ARHGAP32, PDLIM1, MTOR, EGFR, ATXN2, EPS15, EPHA1, HUWE1, AP2A1, PLD1, OTUD6B, NEDD9, CLTC, TOLLIP, PARD3, MAP2K3, PRKCI, HGS, AHNAK, PDGFRB, SPRY3, PLCG2, ARF4, PIAS3, GAB1, SNX33, LAPTM4A, FRS2, VASP, EPS15L1, ERBB2, ALDOA, MAP3K1, NCK1, ZFYVE16, REPS2, ABL2, PRKCB, MAPK7, TJP2, FOXO1, CEBPA, COL17A1, TRIP6, MAPK3, PFN1, ITGB1, CAV2, CYLD, RASA1, CAV1, SFPQ, TNS4, PTK2B, MAP3K2, RBBP7, CRKL, TKT, BCL2, DSG2, INPPL1, PRKAA2, PPP1R12A, FYN, VAV2, PRKD1, MINK1, HDAC1, RAB5A, KRT5, SH3BGRL, DYRK4, LIMD1, HAT1, EPHB1, AXL, MYH9, PLEKHA6, NCK2, PIK3CB, PTPN12, SOCS1, PKM, MPZL1, ANXA4, SH2D3C, CTBP1, PRKX, MCF2, APPL2, TGIF1, MAP2K7, PRKCG, CASKIN2, ACTN4, MAPK8, TOM1L2, PRKCD, APP, RIPK1, NCOA3, DYRK1B, TOM1L1, ACTB, CBLC, LPP, KHDRBS1, CRIM1, HNRNPR, PDCD6IP, PTPN11, CLTA, ACTR3, SLITRK6, NOS3, STAT3, PTPN23, USP31, ENSA, RPS10, PTK6, MET, ESYT1, GRB10, PLCG1, IL17RD, JAK2, FLOT1, ELMO2, SH3KBP1, PYGB, UBASH3B, DYRK3, MAP2K1, CSTB, SP1, DDX3X, MYO6, CFL1, KRAS, PEBP1, MAP2K5, CDK2, BAD, SNCA, STIP1, DOK1, NEDD4, EPS8, GIT1, PLEC, ELK1, PTPRK, STAT1, TP53, KLF11, PTPRF, CDH1, LDHA, SH3GL3, CBLB, PTPN1, ASAP1, DUSP1, ACTN1, APLP2, PLEKHN1, PKP3, FRS3, TFRC, APPL1, REPS1, MYC, VAV3, ERBB3, EIF4G1, PDLIM4, IRS2, SMAD3, MVP, BCAR3, ZDHHC5, WBP2, TRPM6, CDK5, ARHGEF7, CDH3, SDCBP, MAP3K3, RALBP1, EIF4EBP1, RALGDS, MAPK9, SMU1, EPPK1, DLG3, VCL, IQGAP1, MPRIP, ACTR2, PIK3R3, SOS1, SDC3, CDK1, LYN, PIK3CD, MARVELD2, MAPK14, SRC, DOCK4, CDV3, ITGB4, AKT1, EPHB3, PRKAR1A, TNS1, DAB2, ARAP1, BAIAP2, SMAD2, PIK3CA, DOK2, STAM, PDZD11, SLC5A5, CASP9, ARAF, PTPRR, STAT5A, PIK3R1, MAPK1, BCAR1, PTPN6, HTT, ANXA2, EGF, ANTXR1, FOS, WNK1, AP2B1, RPS6KA5, JUN, MAP3K14, PKP2, ADAM17, YWHAB, SPRY4, MAGI1, KSR1, JUND, PIK3CG, TAGLN2, EPHB2, RGS16, STXBP1, ANKS1A, EPN3, FLOT2, EPHA2, TLN1, EPHA4, AFAP1L2, GAB2, PGAM1, RELA, RFXANK, KIT, PPP2R3A, EFNB2, RIN1, HIPK2, STK11, INSR, CTNND1, PLEKHA5, ATP5F1C, RALB, SIRPA, SOS2, PHLPP1, RAP1A, RAC1, HSPA4, CTTN, ASAP3, STAMBP, STX4, PDPK1, S100A10, CC2D1A, PRKCA, MTA2, SLC12A7, AP2S1, LDLR, USP6NL, DYRK1A, KRT8, BAIAP2L1, ITGA3, PTPN5, DOCK1, VAV1, LCK, SHC1, DSP, PRP4K, EPN1, SRI, RAF1, SPRY1, RPS6KA3, LSR, PHPT1, PIK3C2B, JAK1, PTPRE, PITPNA, ABL1, ABI1, SDC1, PKN2, GSK3A, VIM, RBCK1, PAK1, ITSN2, BRAF, PHLDB2, CRK, JUP, RPS27L, MAP4K1, ITCH, SPART, PIK3R2, MAP2K2, ARHGEF4, SNX5, DCBLD2, HIP1, KRT18, SDC4, ARHGAP5, DAPP1, EEF1A2, KIRREL1, CDH2, SNRPD2, SIAH2, ERRFI1, MAP3K4, PTPRA, FOXO4, GJA1, CAMK2A, TFG, ALB, SH2B1, KIAA1217, STAT2, PLCE1, RACGAP1, TNK2, RICTOR, GRB14, KRT7, MAP4K5, PRKCZ, DDX6, PRKAA1, SPRY2, WASL, TNS3, SLC25A5, PPP1R14B, RPS6KA2, PTTG1IP, CREB1, SCAMP3, GRB2
Column: ALZ-21-e70024-s002.xlsx-APP_EX_vs_APP_RT-SYMBOL; ALZ-21-e70024-s002.xlsx-APP_RT_vs_WT_RT-SYMBOL

Genes (152): GAB1, GRB10, STX4, MAP2K2, STXBP1, PRKAA2, SNAP23, MAP2K7, RPS6KA5, RPS6KA3, SOCS1, GRB2, PIK3C3, MAP3K6, FOXO1, PIK3R1, EHD2, MAPK3, MAP4K3, MAP4K2, RHOQ, PIK3R3, TRIB3, TSC2, SOS2, PTEN, RAC2, IKBKB, RAC1, RPS6KB2, PRKCI, RAB4A, GYS2, RAF1, STXBP2, PIK3CA, MAP4K4, SHC1, SHC3, FOXO3, FLOT2, RRAD, SHC2, JUN, MAPK10, IRS1, FLOT1, ARF1, MAPK12, INSR, CBL, PRKCZ, MAP3K9, RPS6KA4, MINK1, GSK3A, MAPK11, PIK3CB, MAP4K5, SOS1, MAP3K2, PIK3C2A, EIF4EBP1, CBLB, MAP3K11, AKT1, EHD1, MAP3K1, MAP3K14, CBLC, GRB14, PRKCQ, IGF1R, SRF, PTPRF, MAPK8, MAP3K4, PRKAA1, MAP2K1, PIK3R4, PRKCH, PIK3CD, MAP2K5, SGK2, STXBP4, MAP3K13, ARF6, MAP3K5, IRS2, MAP3K12, CAP1, CYTH3, MAPK7, SLC2A1, SORBS1, MAP3K3, RPS6KA6, RPS6KA1, MAPK6, FOS, MTOR, EGR1, KIF3A, MAP4K1, PDPK1, GYS1, SGK1, TBC1D4, XBP1, CRK, VAMP2, MYO1C, MAP3K10, MAPK9, PTPN11, PTPN1, GSK3B, AKT2, RPS6KA2, MAP3K8, SLC2A4, MAPK1, MAP2K4, MAP2K6, PRKCD, SNAP25, PIK3CG, PFKM, KIF5B, PIK3C2G, MAP3K7, RHOJ, PFKL, MAP2K3, PRKCB, SGK3, LIPE, TSC1, PRKCA, INPPL1, GYG1, PIK3R2, ARHGAP33, SOCS3, MAPK14, ELK1, INPP4A, ENPP1, MAPK13, MAPK4, RAPGEF1, EIF4E
Column: ALZ-21-e70024-s015.xlsx-APP_EX_vs_APP_RT-SYMBOL; ALZ-21-e70024-s015.xlsx-APP_RT_vs_WT_RT-SYMBOL

Genes (424): PKN2, PDGFRB, ELMO2, INPPL1, FLOT2, LDHA, IRS2, ITGB1, FOXO4, OTUD6B, KRT18, RPS6KA2, MET, PIK3CD, PTK2, RASA1, MAP3K2, TP53, RIPK1, DAPP1, HIP1, CDH3, STAMBP, PRKCD, SIRPA, FRK, CFL1, STX4, DCBLD2, MYC, PLEKHN1, PRKAA1, CRKL, EPHB4, CDH2, PHLDB2, TGIF1, AP2A1, PTPRK, PRKAR1A, CBLB, MAP2K2, RAP1A, MYL12B, ATP5F1C, STAT3, CRK, SPRY1, RAB5A, JUP, AHCYL1, RBCK1, GIT2, RHOA, CDK1, HIPK2, APPL2, REPS2, PAK1, STIP1, ACTN1, RIN1, MINK1, MAGI1, MAPK1, DNM1, ACTN4, CDV3, PRKAA2, EPS8, WNK1, CDH1, CYLD, EPS15L1, DYRK1B, PTK6, MAP2K1, ERBB3, STK11, EPS15, GRB2, ARAP1, ARHGEF7, ACTR2, JAK1, DDX3X, SPART, VAV1, SP1, SHB, CREB1, MAP2K5, SNCA, SLC12A7, ABL1, KIT, PPP1R12A, BAD, RALBP1, PDLIM4, PTEN, TOM1L1, CSTB, ADAM9, TRIP6, FLOT1, ANXA1, ERRFI1, PIK3CA, PYGB, PLCG1, NEDD9, EIF4EBP1, FOS, FOXO1, GRB7, GSN, RBBP7, CRIM1, MAP2K3, COL17A1, TLN1, LIMD1, RAF1, EPN3, AHNAK, ITGA3, SNX33, FLNB, CTNNAL1, AFAP1L2, STAT1, RELA, KIAA1217, STAT2, ARHGAP32, TKT, ABI1, RALA, GSK3A, PLCG2, MAPK7, KHDRBS1, EPN1, PRKCI, PDPK1, DOK1, JAK2, PRKX, ANTXR1, TNS3, PIK3C2B, HUWE1, BCAR1, HNRNPR, AP2S1, EGF, STXBP1, NOS3, GRB14, KRT7, SNX5, DOCK4, EIF4G1, HIPK3, RALB, DOCK1, YWHAB, BAIAP2, CDK5, WBP2, EPHB1, PTPN5, EGFR, ACTR3, PXN, CDK2, PKM, EPHA1, DDX6, SH3BGRL, SNRPD2, BCAR3, SMU1, RPS10, NCOA3, DAB2, RPS27L, SIAH1, REPS1, PTPN6, EPPK1, SOCS3, MAPK14, ELK1, SOCS1, PTTG1IP, ARHGAP5, MAP4K1, KRAS, TJP2, YWHAZ, PRKCZ, PPP2R3A, PHPT1, CDKN3, SLC25A5, SLC5A5, PDZD11, SPRY4, SPRY3, SDC3, GAB1, CASP9, EPHA4, RPS6KA5, ARAF, ATXN2, STAT5A, PLD2, CASKIN2, CTNND1, PRKCA, MAP3K4, PIK3CB, RICTOR, STAM2, HGS, ANXA2, SRC, EPHB2, RPS6KA3, SDC1, SH3GL3, MTA2, KSR1, LCK, EPHA2, ASAP3, TOM1L2, SFPQ, MAP4K5, CAV2, TNS1, PITPNA, NFKB1, ALDOA, TNS4, GRB10, LPP, FRS2, PIK3R2, PEBP1, PIAS3, ADAM17, SMAD2, NCK1, NEDD4, PLSCR1, IQGAP1, SH3KBP1, CTBP1, ITCH, UBASH3B, ZDHHC5, MAP2K7, GAB2, GSK3B, SDCBP, FRS3, CLTA, MAPK9, STAT5B, MPZL1, TFRC, PDCD6IP, GJA1, STAM, PKP3, ACP1, AP2B1, ARF4, PIK3R3, LYN, TAGLN2, TFG, USP31, PFN1, TNK2, MAPK8, VAV3, EFNB2, ACTB, TRPM6, CSK, EEF1A2, PTK2B, ERBB2, EPHB3, CAMK2A, S100A10, PGAM1, ITGB4, ARHGEF4, LSR, ENSA, PTPRE, HAT1, FYN, SHC1, MYH9, IL17RD, PTPN12, CAV1, MAP3K14, CEBPA, KRT5, SLC38A2, DLG3, PLEC, DYRK1A, RALGDS, HNRNPA1, PKP4, HSPA4, CTTN, PRKD1, ATP1A1, KIRREL1, SH2B1, ASAP1, PLEKHA5, PLD1, SPRY2, SCRIB, AXL, VASP, SIAH2, CC2D1A, MAPK3, MAP3K1, SRI, ITSN2, SCAMP3, TYK2, ANKS1A, PTPN23, PTPRR, DYRK4, EPN2, BRAF, PIK3R1, RPS6KA1, APPL1, DYNLL1, NCK2, DSG2, PTPN1, RGS16, BCL2, BAIAP2L1, PRKCB, SLITRK6, PTPN18, APP, WASL, CBL, PTPRA, DYRK3, JUND, PKP2, RFXANK, ZFYVE16, PHLPP1, APLP2, MVP, AKT1, MYO6, PRKCG, MARVELD2, VCL, PTPN11, RACGAP1, PPP1R14B, PDLIM1, JUN, PRP4K, KLF11, DSP, PLCE1, TNIP1, CEBPB, VIM, DOK2, ABL2, MPRIP, ELK4, PLEKHA6, ESYT1, MAP3K3, HTT, PARD3, INSR, SH3GL2, RAC1, ANXA4, PTPRF, GIT1, VAV2, TOLLIP, CBLC, CLTC, DUSP1, MTOR, SDC4, HDAC1, ALB, KRT8, LAPTM4A, PIK3CG, LDLR, USP6NL, SH2D3C, SMAD3
Column: ALZ-21-e70024-s006.xlsx-EN-SYMBOL; ALZ-21-e70024-s006.xlsx-IN-SYMBOL; ALZ-21-e70024-s006.xlsx-OPC-SYMBOL; ALZ-21-e70024-s006.xlsx-OLG-SYMBOL; ALZ-21-e70024-s006.xlsx-AST-SYMBOL; and 1 more

Genes (150): MAP4K1, MAP2K7, SRF, MAP2K3, PDPK1, PIK3CA, MAP2K1, MAP4K5, AKT1, MAP3K13, PIK3C3, IGF1R, CAP1, GYG1, SGK2, EGR1, PTPRF, EHD2, MAP2K4, MAPK10, RPS6KB2, STX4, PRKCH, GSK3A, MAPK12, MAP3K2, LIPE, TSC2, PIK3CB, MAP4K3, CBLB, MAP3K14, PFKL, MAP3K1, MAP3K10, PRKCB, INPP4A, SLC2A4, MAP3K8, MAPK1, GRB10, CRK, MAPK11, MAP2K5, MAP3K5, MAP4K4, PIK3R1, ENPP1, RPS6KA6, SORBS1, EIF4E, PFKM, FLOT2, CBLC, TRIB3, TBC1D4, IRS2, RRAD, PRKAA1, MAP3K3, MAP3K7, PRKCD, RPS6KA1, MAP2K6, RAPGEF1, ARF1, CBL, MAPK6, PRKCZ, PRKCI, PRKCQ, INSR, IRS1, SHC1, EHD1, PTPN1, GRB2, KIF3A, IKBKB, AKT2, FOXO1, STXBP4, RPS6KA3, ARF6, RAC2, SGK3, FOS, VAMP2, PIK3R4, TSC1, RHOQ, RAC1, PIK3CG, MAPK13, SHC2, MAP3K4, SGK1, GRB14, MAPK9, GSK3B, MTOR, GAB1, MAP3K11, PRKCA, STXBP1, MAPK14, EIF4EBP1, PIK3CD, RAB4A, SLC2A1, MYO1C, PIK3C2G, PIK3R2, PTPN11, SNAP25, FOXO3, PIK3C2A, KIF5B, SOCS1, MAPK4, MINK1, ELK1, RPS6KA4, PTEN, GYS2, MAP4K2, RPS6KA5, PRKAA2, MAP3K6, PIK3R3, MAP3K12, RAF1, MAP2K2, RHOJ, JUN, CYTH3, ARHGAP33, MAPK8, XBP1, SNAP23, SHC3, MAPK7, MAPK3, STXBP2, FLOT1, SOCS3, INPPL1, GYS1, RPS6KA2, MAP3K9
Column: ALZ-21-e70024-s017.xlsx-EN-SYMBOL; ALZ-21-e70024-s017.xlsx-IN-SYMBOL; ALZ-21-e70024-s017.xlsx-OPC-SYMBOL; ALZ-21-e70024-s017.xlsx-OLG-SYMBOL; ALZ-21-e70024-s017.xlsx-AST-SYMBOL; and 1 more

Paper: PMC11953571
